Gene lists read by software from the paper's tables and supplementary files (Rummagene). Names were converted to human gene symbols, whatever the organism studied; row order is not kept.

Genes (19): PLXNA2, DISC1, DRD2, AGAP1, NTRK3, DTNBP1, DRD1, ERBB4, SEPTIN5, NRG1, SCARF2, CLTCL1, GABRB2, SLC18A1, GRIN2B, P2RX6, SNAP29, CHRNA7, DRD4
Column: v1.xml-Table_1-GENE

Paper: PMC5696790
